Gene lists read by software from the paper's tables and supplementary files (Rummagene). Names were converted to human gene symbols, whatever the organism studied; row order is not kept.

Genes (7): AKT1, CDH1, CTNNB1, ERBB2, OPCML, PIK3CA, PRKN
Column: mmc2.xlsx-OMIM-Unnamed_5

Genes (648): ABCA2, ABCB1, ABCC1, ABCC2, ABCC3, ABCG2, ABRAXAS1, ACACA, ADAM17, ADM, AFP, AGTR1, AHR, AIFM2, AKAP3, AKR1C1, AKT1, AKT2, ALDH1A1, ALOX5, ALPG, ALPP, AMBP, AMH, AMHR2, ANG, ANGPT1, ANGPT2, ANXA2, ANXA3, ANXA5, AOPEP, APAF1, APEX1, APOA1, APOB, AREG, ARHGDIB, ARID3B, ARRB1, ARRB2, ASNS, ATF3, ATP7A, ATP7B, AURKA, BAD, BCL2A1, BCL2L1, BCL2L11, BDNF, BECN1, BIRC5, BIVM-ERCC5, BLACAT1, BMP2, BMP4, BMP6, BMP7, BOK, BRCA1, BRCA2, BSG, BUB1, C20orf204, CA9, CALB2, CASP1, CASP2, CASP4, CASP7, CAV1, CBS, CCBE1, CCL2, CCN2, CCNA1, CCNA2, CCNB1, CCNB2, CCNE2, CCNG1, CCNG2, CCR1, CD247, CD34, CD36, CD40, CD44, CD46, CD55, CD59, CD80, CD82, CD86, CD8A, CD9, CDA, CDC20, CDC25A, CDC25B, CDC25C, CDC42, CDH1, CDH13, CDH2, CDH3, CDH5, CDK1, CDK2, CDK7, CDKN2D, CDKN3, CDR2, CEACAM3, CEACAM5, CFLAR, CFTR, CGB5, CHI3L1, CHUK, CKB, CLDN3, CLDN4, CLEC3B, CLIC4, CLU, CP, CSF1, CSF2, CSF3, CSK, CSNK2A2, CTAG1B, CTLA4, CTNNA1, CTNNB1, CTSB, CTSD, CTSL, CUL1, CXADR, CXCL1, CXCL12, CXCL8, CYCS, CYP17A1, CYP19A1, CYP1A1, CYP1A2, CYP1B1, CYP24A1, CYP27B1, CYP3A4, DAB2, DAPK1, DCK, DCN, DDR1, DHDH, DHFR, DIABLO, DIRAS3, DLEC1, DNMT1, DNMT3B, DNTT, DPH1, DPP4, DPYD, DRD2, DSG2, DSP, DUSP1, DUSP4, E2F1, E2F2, E2F3, E2F4, E2F5, E2F6, EBAG9, ECM1, EDN1, EDN2, EDN3, EDNRA, EGF, EIF2AK3, EIF3A, EIF4E, EIF4EBP1, EIF5A, EIF5A2, ELAC2, ELAVL1, EMSY, ENG, ENO1, ENPP2, EPHA2, EPHB2, EPHB4, EPO, ERBB2, ERCC1, ESR2, ESRRA, ESRRB, ESS2, ETS1, ETS2, ETV7, F2R, F3, FADD, FANCB, FANCD2OS, FANCI, FANCM, FAP, FASLG, FASN, FBLN1, FBN1, FGF1, FGF13, FGF2, FGF3, FGF4, FGF5, FGF7, FGF8, FGF9, FHL2, FILIP1L, FLT1, FMC1, FN1, FOLR1, FOS, FOSB, FOSL1, FOSL2, FSCN1, FSHR, FST, FURIN, FZD1, GADD45A, GAPDH, GATA4, GATA6, GDF15, GJA1, GLS, GNRH1, GNRH2, GNRHR, GPER1, GPI, GPR4, GPR68, GRB2, GRN, GRP, GRPR, GSK3B, GSN, GSTM1, GSTO2, GSTP1, H2AX, HAS1, HAS2, HAS3, HBEGF, HDAC6, HDAC9, HELLS, HGF, HGFAC, HIC1, HLA-G, HMGB1, HMGCR, HMMR, HNF1B, HNF4A, HNMT, HOXB13, HP, HPN, HPRT1, HPSE, HSD17B1, HSPA1A, HSPA4, HSPA8, HSPA9, HSPB1, HSPB2, HSPD1, ID1, IDO1, IFI27, IFNA1, IFNG, IGF1, IGF1R, IGF2, IGF2R, IGFBP1, IGFBP2, IGFBP3, IGFBP4, IGFBP5, IGFBP6, IL10, IL11, IL13RA2, IL17A, IL18, IL1A, IL1B, IL1R1, IL24, IL2RA, IL3, IL4, IL4R, IL6, IL6R, IL7, ILK, INHA, INS, INSR, IP6K2, IQANK1, IQGAP1, IRF1, IRS1, IRS2, ITCH, ITGA2, ITGA5, ITGA6, ITGB1, ITGB3, ITGB4, JAG1, JUND, JUP, KCNA3, KIF1B, KISS1, KITLG, KLF8, KLK10, KLK11, KLK13, KLK14, KLK3, KLK4, KLK5, KLK6, KLK7, KLK8, KLRK1, KRT18, KRT20, KRT4, KRT7, KRT8, L1CAM, LCN2, LDHA, LDLR, LEP, LGALS1, LGALS3, LGALS3BP, LGR6, LHCGR, LIF, LOX, LPAR1, LPAR2, LPAR3, LRP1, LTBP1, LYVE1, MAGEA1, MAGEA3, MAP3K5, MAPK14, MAPK3, MAPK8, MAPT, MCL1, MIF, MKI67, MLH1, MLH3, MMP1, MMP11, MMP14, MMP16, MMP2, MMP3, MMP7, MMP9, MPO, MSH2, MSH3, MSLN, MSR1, MT-CYB, MT2A, MTA1, MVP, MXI1, MYLK, MYO6, NACC1, NANOG, NBR1, NCOA3, NES, NFKB1, NFKBIA, NME1, NME2, NNMT, NOS2, NOTCH3, NOTCH4, NQO1, NR2F2, NR3C1, NRIP1, NRP1, NTRK2, NUCLEOLIN, OGG1, OPCML, OVGP1, PAEP, PAK1, PAPPA, PARP1, PARP2, PCNA, PDCD1, PDIA3, PEA15, PEBP1, PECAM1, PGR, PGRMC1, PHB1, PIK3CA, PIK3CD, PIK3CG, PIK3R2, PIWIL1, PLAGL1, PLAT, PLAU, PLAUR, PLG, PLK1, POMC, PPARA, PPARD, PPP2CA, PRDX5, PRKCA, PRKDC, PRKG1, PRKN, PROM1, PRSS21, PRSS8, PSG2, PSMB8, PTGDS, PTGS1, PTGS2, PTHLH, PTK2, PTK2B, PTP4A3, PTPN1, PTTG1, PXN, PYCARD, RAB25, RACK1, RAD52, RAN, RARB, RARS1, RASSF1, RBBP8, RBL2, RBP1, RELA, RGCC, RHOB, RHOC, RHOD, RIPK1, RNASEL, RNASET2, ROCK1, RPS6, RPS6KB1, RPSA, RRM2, RSF1, RUVBL1, S100A1, S100A2, S100A6, S1PR1, SAT1, SCAMP1, SCGB2A1, SELE, SELENBP1, SEMA3B, SEMA4D, SEMA5A, SERPINA1, SERPINB2, SERPINB5, SERPINE1, SERPINF1, SFN, SHC1, SIK2, SKIL, SKP2, SLC19A1, SLC2A1, SLC31A1, SLC31A2, SLC3A2, SLPI, SLX4, SMAD7, SNAI1, SNAI2, SNCG, SOD2, SP1, SPA17, SPARC, SPDEF, SPINK1, SPINT1, SPINT2, SPP1, SRA1, SREBF2, ST14, ST3GAL3, STAT1, STAT5A, STC1, STC2, STMN1, SULF1, SYNE1, TACSTD2, TAP2, TCF7, TEK, TFAP2A, TFF1, TGFA, TGFB1, TGFB2, TGFB3, TGFBI, TGFBR1, TGIF1, TGM2, THBS1, THY1, TIAM1, TIMP1, TIMP2, TIMP3, TINCR, TJP1, TK1, TKT, TLR4, TLR8, TMPRSS3, TMSB10, TNF, TNFRSF10A, TNFRSF10B, TNFRSF10C, TNFRSF10D, TNFRSF1A, TNFSF10, TOP2A, TOP2B, TP53BP1, TP73, TPD52, TSG101, TUBA1B, TUBB, TUBB3, TUG1, TWIST1, TXN, TYK2, TYMP, TYMS, TZMP1, UBAP2, VCAN, VEGFA, VEGFC, VEGFD, VIM, VTCN1, VTN, WFDC2, WNT1, WNT5A, WWOX, XIAP, XRCC1, XRCC2, XRCC3, XRCC6, YBX1, ZEB2, ZNF217, ZNF276
Column: mmc2.xlsx-MalaCards-Gene; mmc4.xlsx-Before_Duplication_Removal-Table_S1_Common_genes_identification; mmc4.xlsx-After_Duplication_Removal-Table_S3_Common_genes_identification

Genes (11): AKT1, AKT2, BRCA2, CDH1, CTNNB1, ERBB2, MLH1, MSH2, OPCML, PIK3CA, PRKN
Column: mmc2.xlsx-KEGG-BRCA1

Genes (647): ABCA2, ABCB1, ABCC1, ABCC2, ABCC3, ABCG2, ABRAXAS1, ACACA, ADAM17, ADM, AFP, AGTR1, AHR, AIFM2, AKAP3, AKR1C1, AKT1, AKT2, ALDH1A1, ALOX5, ALPG, ALPP, AMBP, AMH, AMHR2, ANG, ANGPT1, ANGPT2, ANXA2, ANXA3, ANXA5, AOPEP, APAF1, APEX1, APOA1, APOB, AREG, ARHGDIB, ARID3B, ARRB1, ARRB2, ASNS, ATF3, ATP7A, ATP7B, AURKA, BAD, BCL2A1, BCL2L1, BCL2L11, BDNF, BECN1, BIRC5, BIVM-ERCC5, BLACAT1, BMP2, BMP4, BMP6, BMP7, BOK, BRCA1, BRCA2, BSG, BUB1, C20orf204, CA9, CALB2, CASP1, CASP2, CASP4, CASP7, CAV1, CBS, CCBE1, CCL2, CCN2, CCNA1, CCNA2, CCNB1, CCNB2, CCNE2, CCNG1, CCNG2, CCR1, CD247, CD34, CD36, CD40, CD44, CD46, CD55, CD59, CD80, CD82, CD86, CD8A, CD9, CDA, CDC20, CDC25A, CDC25B, CDC25C, CDC42, CDH1, CDH13, CDH2, CDH3, CDH5, CDK1, CDK2, CDK7, CDKN2D, CDKN3, CDR2, CEACAM3, CEACAM5, CFLAR, CFTR, CGB5, CHI3L1, CHUK, CKB, CLDN3, CLDN4, CLEC3B, CLIC4, CLU, CP, CSF1, CSF2, CSF3, CSK, CSNK2A2, CTAG1B, CTLA4, CTNNA1, CTSB, CTSD, CTSL, CUL1, CXADR, CXCL1, CXCL12, CXCL8, CYCS, CYP17A1, CYP19A1, CYP1A1, CYP1A2, CYP1B1, CYP24A1, CYP27B1, CYP3A4, DAB2, DAPK1, DCK, DCN, DDR1, DHDH, DHFR, DIABLO, DIRAS3, DLEC1, DNMT1, DNMT3B, DNTT, DPH1, DPP4, DPYD, DRD2, DSG2, DSP, DUSP1, DUSP4, E2F1, E2F2, E2F3, E2F4, E2F5, E2F6, EBAG9, ECM1, EDN1, EDN2, EDN3, EDNRA, EGF, EIF2AK3, EIF3A, EIF4E, EIF4EBP1, EIF5A, EIF5A2, ELAC2, ELAVL1, EMSY, ENG, ENO1, ENPP2, EPHA2, EPHB2, EPHB4, EPO, ERBB2, ERCC1, ESR2, ESRRA, ESRRB, ESS2, ETS1, ETS2, ETV7, F2R, F3, FADD, FANCB, FANCD2OS, FANCI, FANCM, FAP, FASLG, FASN, FBLN1, FBN1, FGF1, FGF13, FGF2, FGF3, FGF4, FGF5, FGF7, FGF8, FGF9, FHL2, FILIP1L, FLT1, FMC1, FN1, FOLR1, FOS, FOSB, FOSL1, FOSL2, FSCN1, FSHR, FST, FURIN, FZD1, GADD45A, GAPDH, GATA4, GATA6, GDF15, GJA1, GLS, GNRH1, GNRH2, GNRHR, GPER1, GPI, GPR4, GPR68, GRB2, GRN, GRP, GRPR, GSK3B, GSN, GSTM1, GSTO2, GSTP1, H2AX, HAS1, HAS2, HAS3, HBEGF, HDAC6, HDAC9, HELLS, HGF, HGFAC, HIC1, HLA-G, HMGB1, HMGCR, HMMR, HNF1B, HNF4A, HNMT, HOXB13, HP, HPN, HPRT1, HPSE, HSD17B1, HSPA1A, HSPA4, HSPA8, HSPA9, HSPB1, HSPB2, HSPD1, ID1, IDO1, IFI27, IFNA1, IFNG, IGF1, IGF1R, IGF2, IGF2R, IGFBP1, IGFBP2, IGFBP3, IGFBP4, IGFBP5, IGFBP6, IL10, IL11, IL13RA2, IL17A, IL18, IL1A, IL1B, IL1R1, IL24, IL2RA, IL3, IL4, IL4R, IL6, IL6R, IL7, ILK, INHA, INS, INSR, IP6K2, IQANK1, IQGAP1, IRF1, IRS1, IRS2, ITCH, ITGA2, ITGA5, ITGA6, ITGB1, ITGB3, ITGB4, JAG1, JUND, JUP, KCNA3, KIF1B, KISS1, KITLG, KLF8, KLK10, KLK11, KLK13, KLK14, KLK3, KLK4, KLK5, KLK6, KLK7, KLK8, KLRK1, KRT18, KRT20, KRT4, KRT7, KRT8, L1CAM, LCN2, LDHA, LDLR, LEP, LGALS1, LGALS3, LGALS3BP, LGR6, LHCGR, LIF, LOX, LPAR1, LPAR2, LPAR3, LRP1, LTBP1, LYVE1, MAGEA1, MAGEA3, MAP3K5, MAPK14, MAPK3, MAPK8, MAPT, MCL1, MIF, MKI67, MLH1, MLH3, MMP1, MMP11, MMP14, MMP16, MMP2, MMP3, MMP7, MMP9, MPO, MSH2, MSH3, MSLN, MSR1, MT-CYB, MT2A, MTA1, MVP, MXI1, MYLK, MYO6, NACC1, NANOG, NBR1, NCOA3, NES, NFKB1, NFKBIA, NME1, NME2, NNMT, NOS2, NOTCH3, NOTCH4, NQO1, NR2F2, NR3C1, NRIP1, NRP1, NTRK2, NUCLEOLIN, OGG1, OPCML, OVGP1, PAEP, PAK1, PAPPA, PARP1, PARP2, PCNA, PDCD1, PDIA3, PEA15, PEBP1, PECAM1, PGR, PGRMC1, PHB1, PIK3CA, PIK3CD, PIK3CG, PIK3R2, PIWIL1, PLAGL1, PLAT, PLAU, PLAUR, PLG, PLK1, POMC, PPARA, PPARD, PPP2CA, PRDX5, PRKCA, PRKDC, PRKG1, PRKN, PROM1, PRSS21, PRSS8, PSG2, PSMB8, PTGDS, PTGS1, PTGS2, PTHLH, PTK2, PTK2B, PTP4A3, PTPN1, PTTG1, PXN, PYCARD, RAB25, RACK1, RAD52, RAN, RARB, RARS1, RASSF1, RBBP8, RBL2, RBP1, RELA, RGCC, RHOB, RHOC, RHOD, RIPK1, RNASEL, RNASET2, ROCK1, RPS6, RPS6KB1, RPSA, RRM2, RSF1, RUVBL1, S100A1, S100A2, S100A6, S1PR1, SAT1, SCAMP1, SCGB2A1, SELE, SELENBP1, SEMA3B, SEMA4D, SEMA5A, SERPINA1, SERPINB2, SERPINB5, SERPINE1, SERPINF1, SFN, SHC1, SIK2, SKIL, SKP2, SLC19A1, SLC2A1, SLC31A1, SLC31A2, SLC3A2, SLPI, SLX4, SMAD7, SNAI1, SNAI2, SNCG, SOD2, SP1, SPA17, SPARC, SPDEF, SPINK1, SPINT1, SPINT2, SPP1, SRA1, SREBF2, ST14, ST3GAL3, STAT1, STAT5A, STC1, STC2, STMN1, SULF1, SYNE1, TACSTD2, TAP2, TCF7, TEK, TFAP2A, TFF1, TGFA, TGFB1, TGFB2, TGFB3, TGFBI, TGFBR1, TGIF1, TGM2, THBS1, THY1, TIAM1, TIMP1, TIMP2, TIMP3, TINCR, TJP1, TK1, TKT, TLR4, TLR8, TMPRSS3, TMSB10, TNF, TNFRSF10A, TNFRSF10B, TNFRSF10C, TNFRSF10D, TNFRSF1A, TNFSF10, TOP2A, TOP2B, TP53BP1, TP73, TPD52, TSG101, TUBA1B, TUBB, TUBB3, TUG1, TWIST1, TXN, TYK2, TYMP, TYMS, TZMP1, UBAP2, VCAN, VEGFA, VEGFC, VEGFD, VIM, VTCN1, VTN, WFDC2, WNT1, WNT5A, WWOX, XIAP, XRCC1, XRCC2, XRCC3, XRCC6, YBX1, ZEB2, ZNF217, ZNF276
Column: mmc2.xlsx-All-CTNNB1

Genes (418): ADAM28, ADAM8, ADGRG1, AGR2, ALDH1A3, ALDH3B2, ALOX5, ALPP, ANPEP, ANXA3, AP1M2, APOBEC3B, AQP5, AQP9, ARHGAP4, ARL4C, ASS1, ATF5, ATF6, ATP2A2, ATP6V1B1, AURKA, AURKB, BBOX1, BCAM, BCL11A, BCL2L1, BID, BIK, BIRC5, BMAL2, BMP7, BRCA1, BUB1, BUB1B, CA12, CA2, CAPG, CBLC, CCL20, CCNA1, CCNB2, CCND1, CCNE2, CCNF, CD24, CD47, CD9, CDC20, CDC25A, CDC25C, CDC45, CDH1, CDK1, CDK5, CDKN2A, CDKN3, CEBPA, CEBPG, CELSR1, CELSR2, CENPE, CENPF, CENPI, CFB, CFTR, CHAF1B, CHEK1, CHI3L1, CKS1B, CKS2, CLDN10, CLDN3, CLDN4, CLDN7, CLGN, CLIC3, CNKSR1, COL9A2, CORO2A, COX5A, COX7B, CP, CRABP1, CRABP2, CRIP1, CRIP2, CTSC, CXADR, CXCL1, CXCL3, CXCR4, CYBA, CYP2J2, CYP3A5, CYP4B1, DAP3, DDX39A, DEFB1, DGAT1, DHCR24, DHFR, DNAI1, DNAJC15, DNMT1, DPP3, DSC2, DSG2, DSP, DUSP4, EDN1, EFNA1, EGFL6, EHF, EHHADH, ELF3, ENDOG, ENO1, ENO2, EPCAM, EPHA1, ERBB3, ESPL1, ETV5, EVPL, EXO1, EYA2, EZH2, FAAH, FABP6, FANCA, FEN1, FGFR3, FOLR1, FOXA2, FOXJ1, FRK, GABRP, GALE, GALNT6, GFUS, GGH, GINS2, GLDC, GMDS, GMIP, GPR19, GPSM2, H2AC8, H2BC12L, H2BC17, H2BC9, HMGA1, HMGB3, HMMR, HOMER2, HOOK1, HOXB2, HOXB6, HOXB7, IDH2, IFI27, IGF2BP3, IL18, IL1R2, IL1RAP, IL1RN, IL27RA, IL32, INA, INHBB, IRAK1, IRF6, ISG15, ITGB4, ITPR3, JPT1, JUP, KCNK15, KCNN4, KIF11, KIF15, KIF20A, KIF23, KIF4A, KLF5, KLK11, KLK6, KLK7, KLK8, KPNA2, KRT14, KRT15, KRT18, KRT19, KRT5, KRT7, KRT8, L1CAM, LAMB3, LAMC2, LAMP3, LCN2, LDHA, LHX1, LIF, LLGL2, LMNB1, LSR, LY75, LYPD1, MAD2L1, MAGEA11, MAL, MAP7, MAPK13, MARK2, MCM2, MECOM, MFAP5, MGAT3, MICB, MKI67, MKRN3, MMP1, MMP15, MMP7, MMP9, MPPED2, MPZL2, MRPL12, MSLN, MTHFD2, MUC1, MUC4, MYB, MYBL2, MYL11, NCAPG, NDC80, NEK2, NMU, NPL, NQO1, NR2F6, NRGN, NRTN, NUDT1, NUSAP1, OVOL2, PAQR4, PBK, PCDH1, PCK1, PCP4, PDE9A, PDZK1IP1, PERP, PFN1, PGAP6, PHLDA2, PKM, PKP3, PLAU, PLEKHB1, PLPP2, PLS1, PMAIP1, PNOC, POLQ, POU2F3, PPA1, PPP1CA, PPP4C, PRAME, PRC1, PRICKLE3, PRKCZ, PROM1, PRRG2, PRSS8, PSD4, PSMD14, PTGS1, PTH2R, PTK6, PTPN3, PTPRF, PTTG1, PYGB, RAB17, RAB6B, RACGAP1, RAD51, RAD51AP1, RAD54L, RALA, RASAL2, RASGRP1, RBBP8, RCAN3, RECQL4, RGS1, RIPK4, RNASEH2A, RPS6KA1, RRM2, RTN1, RUVBL1, S100A1, S100A11, S100A14, S100A2, S100A4, S100A8, S100A9, S100P, SCG3, SCGB1D2, SCGB2A1, SCGB2A2, SCNN1A, SDC1, SDF2L1, SEMA3F, SERPINA1, SERPINB2, SERPINB5, SFN, SH2D3A, SIX1, SLAMF8, SLC27A2, SLC29A2, SLC2A1, SLC34A2, SLC37A1, SLC38A1, SLC44A4, SLC6A8, SLCO4A1, SLPI, SMC4, SMPDL3B, SNTB1, SNX10, SORD, SOX11, SOX17, SOX9, SPAG1, SPAG5, SPINT1, SPINT2, SPP1, SPTBN2, SST, ST14, ST6GALNAC2, STK26, STXBP2, SULT1C2, SYK, SYNGR2, SYT17, TACC3, TACSTD2, TAPBP, TEAD4, TEKT2, TFAP2A, TFAP2C, TGFA, TGM1, THEM6, TIGAR, TIMELESS, TJP3, TK1, TMPRSS3, TMPRSS4, TNFAIP2, TNFAIP8, TNNC1, TNNT1, TOP2A, TPD52, TPI1, TPMT, TPX2, TRAF4, TREM2, TRIB1, TRIM29, TRIP13, TRPM2, TSPAN1, TSPAN12, TSPAN13, TSPAN15, TTK, TUBB4B, TYMP, TYMS, UBE2C, UBE2S, UCP2, UGT8, UPP1, USP18, VAMP8, VDR, VEGFA, VNN1, WFDC2, ZNF165, ZNHIT2, ZWINT
Column: mmc2.xlsx-GSE4122_UP-PAX8

Genes (140): ACAP1, ACKR5, ACTG2, ADRA2C, AKR1B10, AKR1E2, ALAS2, ANKRD18A, APBB2, APOE, ARHGEF28, AUTS2, B4GALNT4, BAHCC1, C22orf31, CADM3, CARMIL3, CCDC63, CHML, CIRBP, COPS9, CRACR2A, CRISP3, DDX3Y, DNAH14, DNAL1, DYNLT2, EIF1AY, ENPEP, FAM20C, FCER1A, FNDC1, FNTA, GALK1, GCC1, GPATCH2, GPM6B, GRAPL, GSN, HACD1, HBD, HBM, HBQ1, HBZ, HK2, HTRA3, ICA1, ID3, IGFN1, IL3RA, INTS10, KCTD1, KDM5D, KRT40, LILRA3, LRRD1, LRRN3, LRTM2, LTF, MACROD1, MESP1, METTL15, MLXIPL, MTHFD2L, MYH11, MYRF, NAT16, NFATC1, NLGN4X, NOL12, NPTXR, NR2F1, NUP214, OBSL1, OLFM4, OR10D3, OTUD1, PATE1, PCDHGB6, PDZD2, PHLDB2, PI3, PID1, PKLR, PLD4, PLPPR3, PPM1E, PPM1H, PPP1R3F, PRKD2, PRTN3, PSMD4, PTGER3, PTP4A3, RAB40AL, RAB40B, RAD21L1, RAPSN, RARA, RARRES2, REXO1, RGS12, RHBDL2, RIN3, RND2, RNF180, RPS24, RPS4Y1, SDC3, SELENBP1, SERINC2, SERPINB6, SFRP1, SLC16A11, SLC4A1, SLC4A4, SMARCB1, SNX8, SSC5D, ST3GAL3, STK32A, STRA6, TBC1D8, TBX2, TCTN1, TMEM132E, TMEM151B, TMEM178B, TMPRSS6, TMSB4Y, TSPAN16, TTC36, TTLL9, TUT1, UROS, USP9Y, UTY, WDR62, YME1L1, ZFY
Column: mmc2.xlsx-GSE203024_UP-Unnamed_0

Genes (485): AASS, ABCA8, ABCG2, ABLIM1, ACADL, ACOX2, ACSM3, ACTA2, ADAMTS1, ADAMTS5, ADGRL2, ADH1B, ADH5, ADIRF, ADPRM, ADRA2A, ADRB3, AEBP1, AFF1, AKAP12, AKTIP, ALAD, ALDH1A1, ALDH1L1, ALDH6A1, AMFR, AMHR2, ANG, ANGPTL2, ANK2, ANXA6, APOD, APPBP2, AR, ARHGAP6, ARHGEF28, ASPA, ASPN, ATP1A2, B3GALT2, BACH2, BAG2, BAMBI, BCL2, BDH2, BHMT2, BLVRA, BMAL1, BST2, C1R, C1S, C1orf21, C4BPB, C7, CACNA1G, CACNA1H, CALCRL, CALD1, CAV1, CAV2, CBR3, CCDC68, CCL21, CCN5, CCND2, CD22, CDH11, CDH3, CDIP1, CDK5R1, CDKN1A, CDKN1C, CDO1, CDON, CELF2, CFD, CFH, CHGB, CHL1, CHN2, CHRM3, CHST7, CIRBP, CITED2, CLDN5, CLEC2B, CLIC2, CLSTN2, CNN1, COL15A1, COL16A1, COL6A3, COL8A1, COX7A1, CPM, CPQ, CSTA, CTNNAL1, CTSF, CTSK, CYB5R3, CYP11A1, CYP39A1, DACT1, DAPK1, DCLK1, DDR2, DDX17, DDX43, DHRS2, DIO3, DIRAS3, DKK2, DKK3, DLK1, DMD, DNAJC12, DPT, DPYD, DPYSL2, DPYSL3, DPYSL4, DUSP1, ECEL1, ECI2, ECM2, EDNRA, EFEMP1, EFS, EGR1, EGR3, EHD2, ELOVL4, EMCN, EMILIN1, EMP3, ENG, ENPP1, EPB41L2, EPB41L3, EPHA3, EPHX1, EPHX2, EPS8, ERAP2, EVC, EZH1, F10, F3, F8, FAXDC2, FBLN5, FBN1, FBXL7, FCGRT, FDXR, FEZ1, FGF2, FGF7, FGFR4, FHL1, FHL2, FILIP1L, FLT3LG, FMO1, FMOD, FOS, FOSB, FOXL2, FOXN3, FOXO1, FOXO4, FRY, FRZB, FSCN1, FXYD1, FXYD6, FYCO1, FZD7, GADD45G, GAMT, GAS1, GATA4, GATA6, GATM, GBP2, GHR, GJA1, GLI2, GLIPR1, GLT8D2, GNA14, GNAI1, GNB5, GNG11, GNS, GREM2, GRK5, GSTA1, GSTA4, GSTM1, GSTM2, GSTM3, GSTM4, GSTM5, GSTT2, GYPC, HAND2, HAS1, HEBP1, HEPH, HIC1, HLF, HMOX1, HNMT, HOXC6, HS3ST1, HS3ST3A1, HSD11B1, HSD17B6, HSPB2, HTR1E, HTRA1, ID3, IGF1, IGFBP1, IGFBP4, IGFBP5, IGFBP6, ING2, INHA, INHBA, INSL3, IRS1, IRS2, ISLR, ITM2A, ITPR1, JAK2, JAM2, JCHAIN, JUNB, KCNAB1, KCND2, KCNJ8, KIT, KLF2, KLF4, KLF9, KLHL3, KPNA5, LAG3, LAMA2, LAMB2, LAMP5, LCAT, LDB2, LGALS1, LHCGR, LHFPL6, LMOD1, LPAR4, LRP1, LRP3, LRRC17, LTBP2, LTBP3, LTBP4, LUM, LXN, LYVE1, MAF, MAG, MAGED2, MAGEL2, MAGI2, MAMLD1, MAN1A1, MAN1C1, MAOA, MAOB, MAP3K5, MAPRE3, MBNL2, MCF2, MEF2C, MEIS2, MEOX2, MITF, MMP19, MMP2, MPDZ, MTMR11, MYH11, MYL9, MYLK, NAALADL1, NAP1L2, NAP1L3, NBEA, NCAM1, NDN, NDP, NDRG2, NEFH, NEFM, NGF, NID1, NID2, NR1H4, NR2F1, NR3C2, NR4A2, NR5A1, NRG2, NRP1, NSG1, NT5E, NTF3, NUDT2, NUPR1, OLFM1, OMD, OPTN, OSR2, PAM, PAPSS2, PBX3, PCDH9, PCOLCE, PCSK5, PCYOX1, PDE2A, PDGFC, PDGFD, PDGFRA, PDGFRB, PDGFRL, PDK4, PDPN, PDS5B, PELI2, PENK, PGM5, PGR, PKD2, PLA2G1B, PLAAT3, PLAGL1, PLCL1, PLEKHA4, PLP1, PLPP3, PLS3, PLSCR4, PLXDC1, PMP22, PNRC1, PPARG, PPP1R12B, PRELP, PRKAR2B, PRKCA, PRKD1, PROS1, PSIP1, PTCH2, PTGER2, PTGFR, PTGIS, PTPN13, PTPRB, PTPRN2, RAB31, RAB3B, RAB8B, RAMP2, RAPGEF3, RAPGEF4, RARRES2, RBP1, RBPMS, RCAN2, RECK, RGN, RGS2, RNASE4, ROBO3, RPH3AL, RPRM, RYR2, SALL1, SARAF, SCARB1, SCN7A, SELENOP, SERGEF, SERPINA5, SERPINE1, SERPINE2, SERPINF1, SERPING1, SESN1, SETMAR, SFRP1, SFRP4, SGCE, SGK1, SH3BP5, SLC16A4, SLC18A2, SLC22A17, SLC22A3, SLC23A2, SLC24A1, SLC25A17, SLC27A6, SLC4A3, SMARCA1, SNAI2, SNCA, SNCAIP, SOCS2, SOX15, SOX4, SPARCL1, SPOCK3, SPRR2B, SRPX2, SSBP2, SSPN, ST13, ST3GAL4, STAR, STMN3, SVIL, SYNGR1, SYNPO, TAGLN, TCEAL1, TCF21, TCF4, TEK, TFPI, TGFB1I1, TGFBR3, THBS1, THBS2, THRA, TIMP2, TK2, TNMD, TNS1, TRHDE, TRIM23, TRO, TRPC1, TSPAN5, TSPAN8, TSPYL2, TWIST1, TYRO3, UBXN8, UNC5C, UST, VAMP5, VAT1, VCAM1, VGLL3, VIM, VIPR2, VLDLR, WASF3, WFS1, WNT2B, WNT4, WNT5A, WNT5B, WT1, ZBTB16, ZEB2, ZFP37, ZFPM2, ZNF222, ZNF331
Column: mmc2.xlsx-GSE4122_Down-PTPN21

Genes (183): ABCC2, ABCC3, ABLIM3, ACRBP, ADAMTS16, ADORA3, AGFG2, AGRP, AK9, AKAP13, AKAP19, AMBRA1, ANK1, ANP32D, AREL1, ARG1, ARG2, ASPH, ATP13A4, AZIN1, BCL10, BTG1, C2CD2L, CABP5, CACNA1E, CACUL1, CALD1, CAVIN2, CCDC71L, CCNC, CCNL1, CGAS, CHM, CIITA, CLDN3, CLEC12B, CLU, CMTM1, CPAP, CRYAA, CSRNP1, CST8, CTDSPL, CTTN, CXCL5, CXCL8, DDX3X, DIP2A, DOCK5, DRP2, DST, EGR1, EGR2, EGR3, EHD4, EIF1, ELOVL7, EMP1, ESAM, FAM229A, FAXDC2, FBXL20, FBXW7, FCAR, FCHSD1, FHL1, FMR1NB, FOSB, FRMD3, FTHL17, G0S2, GAB1, GAS2L1, GFI1B, GNG11, GRB14, GUCY1A1, H3C8, HBEGF, ID1, IGF1, IGF2BP3, IGFBP2, IRX3, ITGA2B, ITGB3, ITGB5, JUN, KCND3, KCNK7, KRAS, LAMA1, LAPTM4B, LATS2, LGALSL, LTBP1, MAP1B, MAP3K7CL, MAP6, MAPK11, MED26, MEIS1, MEX3C, MGAT4A, MMD, MMP1, MMP19, MSN, MYL9, MYLK, MYNN, NFKBIB, NOVA1, NR4A2, NRAP, NRGN, NUMA1, OAS3, P2RY12, PABPC1, PAFAH1B2, PATJ, PCGF3, PCYT1B, PDE4D, PDE5A, PDGFA, PF4, PF4V1, PHACTR1, PHTF2, PKHD1L1, PLIN4, PLK2, POLB, PRKAR2B, PROS1, PRRC2C, PTGS1, PTGS2, RAB27B, RABGAP1L, RASGEF1B, RBBP6, RGS1, RHOBTB1, RNF103, RPS6KA5, SAMD14, SAMSN1, SF1, SKIL, SLC24A3, SMOX, SNTB1, SPARC, SPTBN1, SPX, STK38, STRAP, STS, TAF8, TCP11L2, TDRP, TMEM158, TMEM98, TMPRSS13, TOMM40L, TPM4, TPP2, TREML1, TRIB1, TRMT1, TTN, TUBB1, TYW5, UBR4, UTS2, VWA1, VWF, WWC1, ZBTB24, ZNF385D
Column: mmc2.xlsx-GSE203024_Down-Unnamed_0

Genes (558): ACAP1, ACKR5, ACTG2, ADAM28, ADAM8, ADGRG1, ADRA2C, AGR2, AKR1B10, AKR1E2, ALAS2, ALDH1A3, ALDH3B2, ALOX5, ALPP, ANKRD18A, ANPEP, ANXA3, AP1M2, APBB2, APOBEC3B, APOE, AQP5, AQP9, ARHGAP4, ARHGEF28, ARL4C, ASS1, ATF5, ATF6, ATP2A2, ATP6V1B1, AURKA, AURKB, AUTS2, B4GALNT4, BAHCC1, BBOX1, BCAM, BCL11A, BCL2L1, BID, BIK, BIRC5, BMAL2, BMP7, BRCA1, BUB1, BUB1B, C22orf31, CA12, CA2, CADM3, CAPG, CARMIL3, CBLC, CCDC63, CCL20, CCNA1, CCNB2, CCND1, CCNE2, CCNF, CD24, CD47, CD9, CDC20, CDC25A, CDC25C, CDC45, CDH1, CDK1, CDK5, CDKN2A, CDKN3, CEBPA, CEBPG, CELSR1, CELSR2, CENPE, CENPF, CENPI, CFB, CFTR, CHAF1B, CHEK1, CHI3L1, CHML, CIRBP, CKS1B, CKS2, CLDN10, CLDN3, CLDN4, CLDN7, CLGN, CLIC3, CNKSR1, COL9A2, COPS9, CORO2A, COX5A, COX7B, CP, CRABP1, CRABP2, CRACR2A, CRIP1, CRIP2, CRISP3, CTSC, CXADR, CXCL1, CXCL3, CXCR4, CYBA, CYP2J2, CYP3A5, CYP4B1, DAP3, DDX39A, DDX3Y, DEFB1, DGAT1, DHCR24, DHFR, DNAH14, DNAI1, DNAJC15, DNAL1, DNMT1, DPP3, DSC2, DSG2, DSP, DUSP4, DYNLT2, EDN1, EFNA1, EGFL6, EHF, EHHADH, EIF1AY, ELF3, ENDOG, ENO1, ENO2, ENPEP, EPCAM, EPHA1, ERBB3, ESPL1, ETV5, EVPL, EXO1, EYA2, EZH2, FAAH, FABP6, FAM20C, FANCA, FCER1A, FEN1, FGFR3, FNDC1, FNTA, FOLR1, FOXA2, FOXJ1, FRK, GABRP, GALE, GALK1, GALNT6, GCC1, GFUS, GGH, GINS2, GLDC, GMDS, GMIP, GPATCH2, GPM6B, GPR19, GPSM2, GRAPL, GSN, H2AC8, H2BC12L, H2BC17, H2BC9, HACD1, HBD, HBM, HBQ1, HBZ, HK2, HMGA1, HMGB3, HMMR, HOMER2, HOOK1, HOXB2, HOXB6, HOXB7, HTRA3, ICA1, ID3, IDH2, IFI27, IGF2BP3, IGFN1, IL18, IL1R2, IL1RAP, IL1RN, IL27RA, IL32, IL3RA, INA, INHBB, INTS10, IRAK1, IRF6, ISG15, ITGB4, ITPR3, JPT1, JUP, KCNK15, KCNN4, KCTD1, KDM5D, KIF11, KIF15, KIF20A, KIF23, KIF4A, KLF5, KLK11, KLK6, KLK7, KLK8, KPNA2, KRT14, KRT15, KRT18, KRT19, KRT40, KRT5, KRT7, KRT8, L1CAM, LAMB3, LAMC2, LAMP3, LCN2, LDHA, LHX1, LIF, LILRA3, LLGL2, LMNB1, LRRD1, LRRN3, LRTM2, LSR, LTF, LY75, LYPD1, MACROD1, MAD2L1, MAGEA11, MAL, MAP7, MAPK13, MARK2, MCM2, MECOM, MESP1, METTL15, MFAP5, MGAT3, MICB, MKI67, MKRN3, MLXIPL, MMP1, MMP15, MMP7, MMP9, MPPED2, MPZL2, MRPL12, MSLN, MTHFD2, MTHFD2L, MUC1, MUC4, MYB, MYBL2, MYH11, MYL11, MYRF, NAT16, NCAPG, NDC80, NEK2, NFATC1, NLGN4X, NMU, NOL12, NPL, NPTXR, NQO1, NR2F1, NR2F6, NRGN, NRTN, NUDT1, NUP214, NUSAP1, OBSL1, OLFM4, OR10D3, OTUD1, OVOL2, PAQR4, PATE1, PBK, PCDH1, PCDHGB6, PCK1, PCP4, PDE9A, PDZD2, PDZK1IP1, PERP, PFN1, PGAP6, PHLDA2, PHLDB2, PI3, PID1, PKLR, PKM, PKP3, PLAU, PLD4, PLEKHB1, PLPP2, PLPPR3, PLS1, PMAIP1, PNOC, POLQ, POU2F3, PPA1, PPM1E, PPM1H, PPP1CA, PPP1R3F, PPP4C, PRAME, PRC1, PRICKLE3, PRKCZ, PRKD2, PROM1, PRRG2, PRSS8, PRTN3, PSD4, PSMD14, PSMD4, PTGER3, PTGS1, PTH2R, PTK6, PTP4A3, PTPN3, PTPRF, PTTG1, PYGB, RAB17, RAB40AL, RAB40B, RAB6B, RACGAP1, RAD21L1, RAD51, RAD51AP1, RAD54L, RALA, RAPSN, RARA, RARRES2, RASAL2, RASGRP1, RBBP8, RCAN3, RECQL4, REXO1, RGS1, RGS12, RHBDL2, RIN3, RIPK4, RNASEH2A, RND2, RNF180, RPS24, RPS4Y1, RPS6KA1, RRM2, RTN1, RUVBL1, S100A1, S100A11, S100A14, S100A2, S100A4, S100A8, S100A9, S100P, SCG3, SCGB1D2, SCGB2A1, SCGB2A2, SCNN1A, SDC1, SDC3, SDF2L1, SELENBP1, SEMA3F, SERINC2, SERPINA1, SERPINB2, SERPINB5, SERPINB6, SFN, SFRP1, SH2D3A, SIX1, SLAMF8, SLC16A11, SLC27A2, SLC29A2, SLC2A1, SLC34A2, SLC37A1, SLC38A1, SLC44A4, SLC4A1, SLC4A4, SLC6A8, SLCO4A1, SLPI, SMARCB1, SMC4, SMPDL3B, SNTB1, SNX10, SNX8, SORD, SOX11, SOX17, SOX9, SPAG1, SPAG5, SPINT1, SPINT2, SPP1, SPTBN2, SSC5D, SST, ST14, ST3GAL3, ST6GALNAC2, STK26, STK32A, STRA6, STXBP2, SULT1C2, SYK, SYNGR2, SYT17, TACC3, TACSTD2, TAPBP, TBC1D8, TBX2, TCTN1, TEAD4, TEKT2, TFAP2A, TFAP2C, TGFA, TGM1, THEM6, TIGAR, TIMELESS, TJP3, TK1, TMEM132E, TMEM151B, TMEM178B, TMPRSS3, TMPRSS4, TMPRSS6, TMSB4Y, TNFAIP2, TNFAIP8, TNNC1, TNNT1, TOP2A, TPD52, TPI1, TPMT, TPX2, TRAF4, TREM2, TRIB1, TRIM29, TRIP13, TRPM2, TSPAN1, TSPAN12, TSPAN13, TSPAN15, TSPAN16, TTC36, TTK, TTLL9, TUBB4B, TUT1, TYMP, TYMS, UBE2C, UBE2S, UCP2, UGT8, UPP1, UROS, USP18, USP9Y, UTY, VAMP8, VDR, VEGFA, VNN1, WDR62, WFDC2, YME1L1, ZFY, ZNF165, ZNHIT2, ZWINT
Column: mmc2.xlsx-UP-PAX8

Genes (654): AASS, ABCA8, ABCC2, ABCC3, ABCG2, ABLIM1, ABLIM3, ACADL, ACOX2, ACRBP, ACSM3, ACTA2, ADAMTS1, ADAMTS16, ADAMTS5, ADGRL2, ADH1B, ADH5, ADIRF, ADORA3, ADPRM, ADRA2A, ADRB3, AEBP1, AFF1, AGFG2, AGRP, AK9, AKAP12, AKAP13, AKAP19, AKTIP, ALAD, ALDH1A1, ALDH1L1, ALDH6A1, AMBRA1, AMFR, AMHR2, ANG, ANGPTL2, ANK1, ANK2, ANP32D, ANXA6, APOD, APPBP2, AR, AREL1, ARG1, ARG2, ARHGAP6, ARHGEF28, ASPA, ASPH, ASPN, ATP13A4, ATP1A2, AZIN1, B3GALT2, BACH2, BAG2, BAMBI, BCL10, BCL2, BDH2, BHMT2, BLVRA, BMAL1, BST2, BTG1, C1R, C1S, C1orf21, C2CD2L, C4BPB, C7, CABP5, CACNA1E, CACNA1G, CACNA1H, CACUL1, CALCRL, CALD1, CAV1, CAV2, CAVIN2, CBR3, CCDC68, CCDC71L, CCL21, CCN5, CCNC, CCND2, CCNL1, CD22, CDH11, CDH3, CDIP1, CDK5R1, CDKN1A, CDKN1C, CDO1, CDON, CELF2, CFD, CFH, CGAS, CHGB, CHL1, CHM, CHN2, CHRM3, CHST7, CIITA, CIRBP, CITED2, CLDN3, CLDN5, CLEC12B, CLEC2B, CLIC2, CLSTN2, CLU, CMTM1, CNN1, COL15A1, COL16A1, COL6A3, COL8A1, COX7A1, CPAP, CPM, CPQ, CRYAA, CSRNP1, CST8, CSTA, CTDSPL, CTNNAL1, CTSF, CTSK, CTTN, CXCL5, CXCL8, CYB5R3, CYP11A1, CYP39A1, DACT1, DAPK1, DCLK1, DDR2, DDX17, DDX3X, DDX43, DHRS2, DIO3, DIP2A, DIRAS3, DKK2, DKK3, DLK1, DMD, DNAJC12, DOCK5, DPT, DPYD, DPYSL2, DPYSL3, DPYSL4, DRP2, DST, DUSP1, ECEL1, ECI2, ECM2, EDNRA, EFEMP1, EFS, EGR1, EGR2, EGR3, EHD2, EHD4, EIF1, ELOVL4, ELOVL7, EMCN, EMILIN1, EMP1, EMP3, ENG, ENPP1, EPB41L2, EPB41L3, EPHA3, EPHX1, EPHX2, EPS8, ERAP2, ESAM, EVC, EZH1, F10, F3, F8, FAM229A, FAXDC2, FBLN5, FBN1, FBXL20, FBXL7, FBXW7, FCAR, FCGRT, FCHSD1, FDXR, FEZ1, FGF2, FGF7, FGFR4, FHL1, FHL2, FILIP1L, FLT3LG, FMO1, FMOD, FMR1NB, FOS, FOSB, FOXL2, FOXN3, FOXO1, FOXO4, FRMD3, FRY, FRZB, FSCN1, FTHL17, FXYD1, FXYD6, FYCO1, FZD7, G0S2, GAB1, GADD45G, GAMT, GAS1, GAS2L1, GATA4, GATA6, GATM, GBP2, GFI1B, GHR, GJA1, GLI2, GLIPR1, GLT8D2, GNA14, GNAI1, GNB5, GNG11, GNS, GRB14, GREM2, GRK5, GSTA1, GSTA4, GSTM1, GSTM2, GSTM3, GSTM4, GSTM5, GSTT2, GUCY1A1, GYPC, H3C8, HAND2, HAS1, HBEGF, HEBP1, HEPH, HIC1, HLF, HMOX1, HNMT, HOXC6, HS3ST1, HS3ST3A1, HSD11B1, HSD17B6, HSPB2, HTR1E, HTRA1, ID1, ID3, IGF1, IGF2BP3, IGFBP1, IGFBP2, IGFBP4, IGFBP5, IGFBP6, ING2, INHA, INHBA, INSL3, IRS1, IRS2, IRX3, ISLR, ITGA2B, ITGB3, ITGB5, ITM2A, ITPR1, JAK2, JAM2, JCHAIN, JUN, JUNB, KCNAB1, KCND2, KCND3, KCNJ8, KCNK7, KIT, KLF2, KLF4, KLF9, KLHL3, KPNA5, KRAS, LAG3, LAMA1, LAMA2, LAMB2, LAMP5, LAPTM4B, LATS2, LCAT, LDB2, LGALS1, LGALSL, LHCGR, LHFPL6, LMOD1, LPAR4, LRP1, LRP3, LRRC17, LTBP1, LTBP2, LTBP3, LTBP4, LUM, LXN, LYVE1, MAF, MAG, MAGED2, MAGEL2, MAGI2, MAMLD1, MAN1A1, MAN1C1, MAOA, MAOB, MAP1B, MAP3K5, MAP3K7CL, MAP6, MAPK11, MAPRE3, MBNL2, MCF2, MED26, MEF2C, MEIS1, MEIS2, MEOX2, MEX3C, MGAT4A, MITF, MMD, MMP1, MMP19, MMP2, MPDZ, MSN, MTMR11, MYH11, MYL9, MYLK, MYNN, NAALADL1, NAP1L2, NAP1L3, NBEA, NCAM1, NDN, NDP, NDRG2, NEFH, NEFM, NFKBIB, NGF, NID1, NID2, NOVA1, NR1H4, NR2F1, NR3C2, NR4A2, NR5A1, NRAP, NRG2, NRGN, NRP1, NSG1, NT5E, NTF3, NUDT2, NUMA1, NUPR1, OAS3, OLFM1, OMD, OPTN, OSR2, P2RY12, PABPC1, PAFAH1B2, PAM, PAPSS2, PATJ, PBX3, PCDH9, PCGF3, PCOLCE, PCSK5, PCYOX1, PCYT1B, PDE2A, PDE4D, PDE5A, PDGFA, PDGFC, PDGFD, PDGFRA, PDGFRB, PDGFRL, PDK4, PDPN, PDS5B, PELI2, PENK, PF4, PF4V1, PGM5, PGR, PHACTR1, PHTF2, PKD2, PKHD1L1, PLA2G1B, PLAAT3, PLAGL1, PLCL1, PLEKHA4, PLIN4, PLK2, PLP1, PLPP3, PLS3, PLSCR4, PLXDC1, PMP22, PNRC1, POLB, PPARG, PPP1R12B, PRELP, PRKAR2B, PRKCA, PRKD1, PROS1, PRRC2C, PSIP1, PTCH2, PTGER2, PTGFR, PTGIS, PTGS1, PTGS2, PTPN13, PTPRB, PTPRN2, RAB27B, RAB31, RAB3B, RAB8B, RABGAP1L, RAMP2, RAPGEF3, RAPGEF4, RARRES2, RASGEF1B, RBBP6, RBP1, RBPMS, RCAN2, RECK, RGN, RGS1, RGS2, RHOBTB1, RNASE4, RNF103, ROBO3, RPH3AL, RPRM, RPS6KA5, RYR2, SALL1, SAMD14, SAMSN1, SARAF, SCARB1, SCN7A, SELENOP, SERGEF, SERPINA5, SERPINE1, SERPINE2, SERPINF1, SERPING1, SESN1, SETMAR, SF1, SFRP1, SFRP4, SGCE, SGK1, SH3BP5, SKIL, SLC16A4, SLC18A2, SLC22A17, SLC22A3, SLC23A2, SLC24A1, SLC24A3, SLC25A17, SLC27A6, SLC4A3, SMARCA1, SMOX, SNAI2, SNCA, SNCAIP, SNTB1, SOCS2, SOX15, SOX4, SPARC, SPARCL1, SPOCK3, SPRR2B, SPTBN1, SPX, SRPX2, SSBP2, SSPN, ST13, ST3GAL4, STAR, STK38, STMN3, STRAP, STS, SVIL, SYNGR1, SYNPO, TAF8, TAGLN, TCEAL1, TCF21, TCF4, TCP11L2, TDRP, TEK, TFPI, TGFB1I1, TGFBR3, THBS1, THBS2, THRA, TIMP2, TK2, TMEM158, TMEM98, TMPRSS13, TNMD, TNS1, TOMM40L, TPM4, TPP2, TREML1, TRHDE, TRIB1, TRIM23, TRMT1, TRO, TRPC1, TSPAN5, TSPAN8, TSPYL2, TTN, TUBB1, TWIST1, TYRO3, TYW5, UBR4, UBXN8, UNC5C, UST, UTS2, VAMP5, VAT1, VCAM1, VGLL3, VIM, VIPR2, VLDLR, VWA1, VWF, WASF3, WFS1, WNT2B, WNT4, WNT5A, WNT5B, WT1, WWC1, ZBTB16, ZBTB24, ZEB2, ZFP37, ZFPM2, ZNF222, ZNF331, ZNF385D
Column: mmc2.xlsx-DOWN-PTPN21

Paper: PMC13508649 (part 1 of 2)
